Source: Rummagene, which extracts columns of genes from supplementary tables. Genes are given as human symbols even where the study used another organism, and not in the table's order.

Genes (9): POLE2, POLD2, MAD2L2, POLD4, POLA2, POLE4, POLD3, PRIM2, POLE3
Column: cancers-13-00969.nxml--Unnamed_5
Caption: make the following corrections to this paper [1] in the three last rows of **Table 1**  Nomenclature of subunits of yeast and human B-family DNA polymerases *Also Known As:PRIM1PRIM2POLA1POLA2POLEPOLE2POLE3POLE4POLD1POLD2POLD3POLD4REV3LhREV7

Genes (13): POLE4, POLA2, POLE2, POLE3, POLD4, POLE, POLD3, PRIM1, POLD2, POLA1, REV3L, POLD1, PRIM2
Column: cancers-13-00969.nxml--Unnamed_6

Paper: PMC7956198
